Paper: PMC11259927
Source: Rummagene, which extracts columns of genes from supplementary tables. Genes are given as human symbols even where the study used another organism, and not in the table's order.

Column: BLOODA_ADV-2023-011510-mmc1.pdf-1-CBL
Genes (19): DNMT3A, ETNK1, GNAS, GNB1, IDH1, IDH2, JAK2, KIT, KRAS, MPL, NRAS, PPM1D, SETBP1, SF3B1, TET2, TP53, U2AF1, ZBTB33, ZNF318
